Source: Rummagene, which extracts columns of genes from supplementary tables. Genes are given as human symbols even where the study used another organism, and not in the table's order.

Genes (11): CXCL2, GADD45A, IL6, CCL2, IL7, CXCL12, BIRC3, GAPDH, CD14, TNFAIP3, BIRC2
Column: dddt-19-4665.nxml-Table_1-Primier_Name

Genes (5): BIRC5, CXCL8, CD14, CCL2, CXCL2
Column: dddt-19-4665.nxml-Table_6-Target

Paper: PMC12144316
